Source: Rummagene, which extracts columns of genes from supplementary tables. Genes are given as human symbols even where the study used another organism, and not in the table's order.

Genes (7): IGFBP1, IGFBP3, IGFBP4, IGF2, IGF1, IGFBP5, IGFBP6
Column: main.nxml--GH_IGF_IGFBP
Caption: to increased albumin excretion through increased apoptosis of glomerular epithelial and endothelial cells [128]. **Table 1**  GH–IGF–IGFBP Axis Profile in Serum and Urine of Patients with CKD and DNGHIGF-IIGF-IIIGFBP-1IGFBP-2IGFBP-3IGFBP-4IGFBP-5IGFBP-6

Paper: PMC4715090
